Paper: PMC11955613
Gene lists read by software from the paper's tables and supplementary files (Rummagene). Names were converted to human gene symbols, whatever the organism studied; row order is not kept.

Column: fimmu-16-1551542.nxml-Table_1-Signal_molecule
Genes (5): ATP8A2, HMGB1, IL6, TNFSF11, VEGFA
